Source: Rummagene, which extracts columns of genes from supplementary tables. Genes are given as human symbols even where the study used another organism, and not in the table's order.

Genes (6): IFT140, IFT43, TTC21B, IFT122, WDR35, WDR19
Column: AJA-24-238.nxml--Unnamed_1
Caption: **Table 1**  Components of intraflagellar transport complexes and their activitiesCore subcomplexCore-1 groupsIFT22IFT25IFT27IFT74IFT81Core-2 groupsIFT46IFT52IFT56IFT70IFT88Peripheral subcomplexIFT20IFT38IFT54IFT57IFT80IFT172Anterograde trafficking

Genes (16): IFT46, IFT81, IFT74, IFT52, IFT38, IFT22, IFT70B, IFT54, IFT20, IFT57, IFT56, IFT172, IFT80, IFT27, IFT88, IFT25
Column: AJA-24-238.nxml--Unnamed_2

Paper: PMC9226691
